Paper: PMC9768579
Source: Rummagene, which extracts columns of genes from supplementary tables. Genes are given as human symbols even where the study used another organism, and not in the table's order.

Column: mmc2.xlsx-B-DEGs-Gene_stable_ID
Caption: to maintain donor confidentiality. In addition, SNP analysis showed matched identity between all samples (**Table S1**)  Table S1. RNA sequencing for isogenic hiPSCs with different sex chromosome complementsA. Isogenicity testing was performed using NGSCheckMate software. VAF correlation and sequencing depth for each match are given. B. Genes differentially expressed in XX versus XY hiPSCs, as determined from RNA-seq data (adjusted p-value<0.1). C. Comparison of log2 fold change of autosomal DEGs between the sexes (n = 192) found in a conventional hESC lines study and their log2 fold change in isogenic hiPSCs. D. Differentially expressed pathways for female- and male-biased genes, as determined by Ingenuity Pathway Analysis (IPA). Pathways were ranked by -log(B-H p-value). E. Gene sets for naïve and primed pluripotency markers. The references for the gene sets can be found in the manuscript
Genes (292): ABCC3, ABLIM3, ACTG2, ACVRL1, ADD3, AEBP1, AGPAT3, AHRR, ANGPTL4, AP1S2, APCDD1, APELA, ARHGDIA, ARMH4, B2M, BACE2, BGN, BICC1, BPTF, C1QTNF1, C1orf21, C3, CBX4, CCDC92, CCL7, CD44, CDCP1, CDKN1A, CEMIP, CENPF, CERCAM, CKAP2L, CNTRL, COL10A1, COL12A1, COL1A1, COL3A1, COL5A1, COL6A1, COL6A2, COMT, CPXM2, CRLF1, CSF3, CST3, CTSB, CTSS, CUZD1, CXCL1, CXCL2, CXCL5, CXCL6, CXCL8, CYP26B1, DACT1, DAZL, DCN, DDX3Y, DKK1, DPP7, EFEMP2, EGFR, EGR1, EHD2, EIF1AY, EIF4A2, EMC10, EMP3, ENG, EOMES, EPAS1, EREG, FBLN5, FBN1, FEZ1, FEZF1, FGF5, FGF8, FJX1, FKBP3, FKBP9, FLT1, FOS, FOSL1, GABRB3, GAL, GARIN1B, GDF15, GLIS3, GNG11, GPC3, GPR68, GREM1, GRM4, GSTO1, H6PD, HES3, HGF, HLA-B, HLA-C, HLTF, HMCN2, HSPB6, HSPH1, HTR1D, ICAM1, IDO1, IER3, IGF2BP3, IGFBP4, IGFBP5, IGFBP6, IGFBP7, IL11, IL13RA2, IL1B, IL1R1, IL32, IL6, INHBA, ITGA11, ITGA5, ITGA6, KCNC3, KDM5D, KIF5B, LAMA4, LEFTY2, LGALS1, LIF, LOX, LOXL2, LOXL4, LPXN, LRP10, LRRC4B, LTBP1, LTBP2, LTBP3, LTBR, MAP1A, MGLL, MICAL2, MKI67, MMP10, MMP14, MMP2, MMP3, MOB3A, MOXD1, MRC2, MSC, MT1F, MT1G, MT2A, MTSS2, MTX3, MVP, MYH14, MYOCD, MYPN, NEBL, NFIC, NFIX, NIBAN2, NID2, NLGN4X, NNAT, NNMT, NODAL, NPTX1, NR2F2, NR4A2, NR4A3, NRG1, NT5E, OAF, PAPPA, PCDHB15, PCDHB5, PCSK9, PER3, PFDN4, PHC2, PHLDA2, PINK1, PLAT, PLAUR, PLOD1, PLPPR2, PLS1, PODN, POU2F2, PRDM1, PRR13, PRRG3, PRRX1, PRTG, PSG5, PTGS1, PTGS2, PTHLH, QSOX1, RABGAP1L, RCN3, RGMB, RGS3, RGS5, RHBDF1, RLF, RPL9, RRAS, RUNX1, S100A16, S100A4, S100A6, S1PR5, SC5D, SCARA3, SELENOM, SELENOP, SERPINE2, SESN3, SFRP1, SGO2, SH3BGRL3, SHISA6, SIRPA, SLC16A6, SLC25A21, SLFN13, SMOC2, SORBS2, SOX21, SPOCD1, SPON2, SQOR, SRPX2, SRY, SSTR1, STING1, SVEP1, SYT3, TAFA5, TBX2, TBX3, TCF21, TFPI2, TGFBR2, TGM2, THBD, THBS1, THY1, TIMP1, TIMP2, TIMP3, TLE2, TM4SF1, TM4SF18, TMSB4Y, TNC, TNFRSF11B, TNFRSF19, TNS1, TOP2A, TRAF5, TRIM8, TRPC4, TSPAN2, TUSC3, TWIST2, UGP2, USO1, USP44, USP9X, UTY, VASN, VEGFC, VIPR2, WDHD1, WLS, WNT3, WNT5A, XYLT1, ZFP42, ZIC3, ZNF160, ZNF558, ZNF582, ZNF649, ZNF677, ZNF736

Column: mmc2.xlsx-B-DEGs-Gene_name
Genes (296): ABCC3, ABLIM3, ACKR3, ACTG2, ACVRL1, ADAM12, ADAMTS14, ADD3, AEBP1, AGPAT3, AHRR, ALPK3, ANGPTL4, ANPEP, AP1S2, APCDD1, APELA, ARHGDIA, ARMH4, ARRDC4, BACE2, BDKRB2, BGN, BMPER, C1QTNF1, C1orf21, C3, CAMK2N1, CCDC92, CCL2, CCL7, CD248, CD44, CDCP1, CDKN1A, CEMIP, CENPF, CERCAM, CKAP2L, CLEC11A, COL12A1, COL1A1, COL1A2, COL22A1, COL3A1, COL5A1, COL6A1, COL6A2, COL6A3, COMT, CPXM2, CSF3, CST3, CTSB, CUZD1, CXCL1, CXCL2, CXCL3, CXCL5, CXCL6, CYBRD1, CYP26B1, DACT1, DCN, DDX3Y, DPP7, ECM1, EFEMP2, EGFR, EGR1, EHD2, EIF1AY, EIF4A2, EMC10, EMP1, EMP3, ENG, EPAS1, EREG, ERVH48-1, FAM167A, FBLN5, FBN1, FER1L6, FEZ1, FEZF1, FGF8, FJX1, FKBP3, FKBP9, FLT1, FN1, FOSL1, FOXF1, GABRA5, GABRB3, GAL, GLIS3, GNG11, GPC3, GPR68, GREM1, GRM4, GSTO1, H6PD, HLA-B, HLA-C, HLTF, HSPB6, HSPB7, HSPH1, HTR1D, IDO1, IER3, IGF2BP3, IGFBP4, IGFBP5, IGFBP6, IGFBP7, IL11, IL1B, IL1R1, IL24, IL32, IL6, ITGA11, ITGA5, ITGA6, KCNC3, KDM5D, KIF5B, LAMA4, LGALS1, LIF, LOX, LOXL2, LOXL4, LPAR1, LPXN, LRP10, LRRC15, LTBP1, LTBP2, LTBP3, LTBR, MAP1A, MASP1, MGLL, MICAL2, MMP10, MMP14, MMP2, MMP3, MOB3A, MOXD1, MRC2, MT-ATP8, MT-CO2, MT1E, MT1F, MT1G, MT1H, MT2A, MTSS2, MTX3, MVP, MYH14, MYOCD, NBL1, NFIC, NFIX, NIBAN2, NID2, NLGN4X, NLGN4Y, NNAT, NNMT, NODAL, NR2F2, NRG1, NRP1, NT5E, NUPR1, OAF, OSMR, PAMR1, PAPPA, PCDHB5, PER3, PFDN4, PHC2, PHLDA2, PINK1, PLAAT5, PLAT, PLAUR, PLOD1, PLPPR2, PLS1, PODN, POU2F2, PRR13, PRRG3, PRRX1, PSG5, PTGS1, PTGS2, PTHLH, QSOX1, RABGAP1L, RCN3, RGMB, RGS3, RGS5, RHBDF1, RLF, RPS4Y1, RRAS, RUNX1, S100A16, S100A4, S100A6, SC5D, SCARA3, SELENOM, SELENOP, SERPINB2, SERPINE2, SESN3, SFRP1, SGO2, SH3BGRL3, SHISA6, SIRPA, SLC16A6, SLC22A4, SLC25A21, SLFN13, SLIT3, SMPD1, SPOCD1, SPON2, SQOR, SRPX2, SRY, STC1, SVEP1, TAFA5, TBL1Y, TBX2, TBX3, TCF21, TFPI2, TGFBI, TGFBR2, TGM2, THBD, THBS1, THY1, TIMP1, TIMP2, TIMP3, TM4SF1, TM4SF18, TMEM158, TMSB4Y, TNC, TNFRSF10D, TNFRSF11B, TNS1, TOP2A, TPR, TRAF5, TRIM8, TRIML2, TSPAN2, TWIST2, UGP2, USO1, USP44, USP9X, USP9Y, UTY, VASN, WDHD1, WLS, WNT3, WNT5A, XYLT1, ZFP42, ZIC3, ZNF558, ZNF582, ZNF649, ZNF677, ZNF736

Column: mmc2.xlsx-C-Conventional_hESC-Unnamed_0
Genes (182): ABCA1, ACTN3, ALDH5A1, AMIGO2, AMOTL1, ARHGAP28, ARHGEF19, ARID2, ARRB1, ARRDC3, ASB5, BACH2, BCCIP, BCL6, BIK, CCNL1, CD44, CITED2, CLK4, CNTNAP3, CPAMD8, CPEB3, CPT1C, DDX25, DSEL, DUSP6, EDNRB, EID3, ELF3, ELK3, EPB41L3, FAM20C, FAT4, FDX1, FGF11, FGFBP3, FGFR1, FILIP1, FNBP4, FOXP1, FRAS1, FXYD6, GART, GDF3, GNAL, GSTO1, H2AC8, H3C7, HDLBP, HELB, HLA-DQB1, HMCN1, HSD17B12, IAH1, ID2, ID4, IGFBP2, ITGB5, ITPRID2, JPH4, KCNG3, KCNK6, KIF17, KSR2, LINGO1, LYRM4, MACROH2A2, MAML2, MARCHF8, MBD4, MBTD1, MCCC2, MDFIC, ME1, MFHAS1, MGMT, MIB2, MIXL1, NAALAD2, NACA, NBPF10, NBPF3, NCAN, NEDD4, NPEPL1, NPFFR2, OBSL1, OGA, ORMDL1, OSBPL9, OXCT1, PAPLN, PBX1, PCDH10, PCGF5, PCMTD2, PCSK9, PDE4C, PDS5B, PEX6, PGAP1, PIK3C2A, PIK3R1, PIWIL2, PMS1, PNRC1, PPP1R1B, PPP1R3B, PRKCB, PROK2, PRRT2, PTCH1, PTK2, PYGM, RAB6B, RBM15, RBPMS, RC3H1, REV3L, RIF1, RIMS4, RND3, RNF130, RORA, RPAIN, RPS20, RSF1, RWDD1, SAMD3, SAMHD1, SATB2, SCNN1G, SEC14L4, SEMA3A, SENP5, SERPINE2, SESN3, SGPP1, SGSM1, SIK3, SIX3, SLC25A36, SLC35E2B, SLC6A15, SMG1, SPSB2, SRD5A3, STOX2, STXBP6, SUSD2, TAF15, TBC1D9, TCHP, THBS2, TJP2, TJP3, TMEM132B, TMEM151B, TMPRSS11E, TNRC6A, TRIB2, TWIST2, UBE2B, UBE2J1, UCMA, UGP2, USP3, VANGL1, VWDE, WDHD1, WDR48, ZC3H12C, ZFP3, ZMYM2, ZNF207, ZNF589, ZNF667, ZNF718, ZNF85, ZNF850, ZNF883, ZNF93

Column: mmc2.xlsx-E-Stirparo_Naive-Gene
Genes (311): A4GALT, AARS2, ABCA1, ABCB8, ABCC2, ACSL3, ADGRD1, ADTRP, AGL, AIRE, AKAP12, ALDH1L2, ALPG, ALPP, ANKRD55, APOD, AQP3, ARGFX, ARX, ASPA, ASRGL1, ATAD3B, ATG3, ATG9B, ATP12A, ATP6V1B1, BHMT, BIN2, BIRC6, BRDT, BRWD3, BTK, BTLA, C10orf95, C1R, CASP8, CBFA2T2, CCDC144A, CCR8, CD53, CD70, CDH5, CDHR1, CEACAM6, CFLAR, CGA, CGB5, CGB8, CHRNB3, CHST2, CLEC7A, CLEC9A, CNR2, COL15A1, COL3A1, COL6A3, COX7B2, CP, CYP19A1, CYP2E1, DACT2, DCAF4, DCN, DCPH1, DDX43, DDX53, DEFB123, DEPTOR, DNAJC15, DNMT3L, DPPA3, DPPA5, DSG3, EBF3, ECHDC2, EFHD1, EFR3B, EGFL6, ELF3, EPPK1, ERVFRD-1, ERVV-1, ERVV-2, ERVW-1, EXPH5, FABP3, FAM151A, FBXO36, FCGBP, FGF4, FGL1, FOXR1, FOXR2, FRK, FXYD4, FYB1, FZD5, GALNT6, GAS7, GATA2, GCM1, GDF3, GJA10, GPNMB, GPRC5A, GPX2, GRHL1, GSTA3, H1-1, H1-6, H2BC1, H2BC14, H2BC18, H2BC3, H3C11, H3C3, HAVCR1, HCAR1, HCLS1, HDGFL1, HGF, HORMAD1, HOXD13, HRK, HSBP1L1, HSD3B1, HUWE1, HYAL4, IL6R, IL6ST, ILRUN, INPP5D, IPMK, ISM2, ITGAM, JADE2, KHDC1L, KHDC3L, KLF17, KLF18, KLF4, KLF5, KLHL18, KLRG2, KMT2C, LCP1, LGALS16, LIPH, LPIN1, LUM, LUZP4, LVRN, MAEL, MAGEB2, MAN1C1, MGLL, MGP, MIF, MKRN3, MME, MMP1, MMP3, MRGPRX1, MS4A15, MT1E, MT1G, MT1H, MT1M, MTUS1, MUC15, MUC4, MX1, MYO1G, MYO5A, NCEH1, NCOA3, NEFH, NF2, NFKB2, NLRP2, NLRP7, NLRP9, NNT, NRBP2, NSMAF, NUDT4, NUPR1, OGN, OLAH, OLR1, OOEP, PDCL2, PEG3, PGF, PHKA1, PINK1, PKD1L1, PLA2G4F, PLBD1, POSTN, PPARGC1B, PRAP1, PRSS12, PRUNE2, PTPRU, PYGB, RAB15, REEP1, REM1, REST, RGCC, RNF125, RNF17, RPL21, RPS27, RRAD, RTL1, RTP3, RYR1, S100P, SAMHD1, SEPTIN14, SERPINB9, SGK1, SH3TC1, SLC12A3, SLC16A10, SLC23A2, SLC25A16, SLC25A44, SLC30A2, SLC35F6, SLC5A5, SLC60A2, SLC66A2, SLC66A3, SLC6A19, SLC7A7, SLC8B1, SLCO4C1, SMARCA2, SMPDL3A, SPIC, SPMAP2, SSX3, STS, SUN3, SUSD2, SYCP3, SYK, TAF4B, TBC1D23, TBCD, TBX3, TDRD9, TEC, TET1, TET2, TFCP2L1, TGFBR3, TINCR, TKTL1, TMBIM1, TMEM154, TMEM247, TMEM52B, TNFSF9, TNS3, TRIB3, TRIM60, TRIM61, TUBB4A, TXK, UAP1L1, UGCG, UPP1, USP6, VENTX, VGLL1, VSIG10, WARS1, WDR87, WNT9A, YPEL2, ZDHHC23, ZFP3, ZFP57, ZNF208, ZNF257, ZNF486, ZNF492, ZNF528, ZNF534, ZNF560, ZNF578, ZNF600, ZNF675, ZNF676, ZNF679, ZNF716, ZNF727, ZNF728, ZNF729, ZNF735, ZNF736, ZNF808, ZNF844, ZNF875, ZNF98, ZNF99, ZYG11A

Column: mmc2.xlsx-E-Stirparo_Primed-Gene
Genes (182): ACTA1, ACTA2, ACTC1, ADAMTS19, ADAMTS7, AP1S2, APLNR, APOA1, ASPNAT, ATP1A2, AUTS2, BEX1, BEX3, BST2, C14orf132, CA11, CA14, CADM1, CCDC160, CCN2, CD24, CDH2, CDH6, CER1, CNTFR, CNTNAP2, COL18A1, COL2A1, COL4A6, COL7A1, COTL1, CRABP1, CRABP2, CST1, CST4, CYP26A1, CYYR1, DCLK1, DCX, DHRS2, DMKN, DPYSL2, DPYSL3, DPYSL5, DRAXIN, DTNA, EDNRB, EFS, EGR1, EID1, EMB, EOMES, EPHA2, EPHA4, FAT3, FEZ1, FEZF1, FGFBP3, FGFR1, FLT1, FST, FZD7, GAD1, GARIN1B, GJC1, GLIPR1L1, GPC4, HAS3, HEPH, HHLA1, HLA-A, HMGA2, IGDCC3, IGFBPL1, IGLON5, ILDR2, IRX1, KIF1A, KIF5C, KITLG, KLHL23, KLHL4, LGI1, LHX5, LIMD2, LIN7A, LITAF, LRAT, LRRN1, MAGEB17, MAP2, MAPK10, MARCKS, MEX3A, MFGE8, MLLT11, MMRN1, MSI1, MYEF2, MYL9, NAP1L3, NEFM, NELL2, NES, NEUROD4, NKAIN1, NOTCH3, NTRK2, NTS, NUDT10, NUDT11, OCIAD2, OLFML3, OLIG3, P3H2, PAX3, PCLAF, PCYT1B, PDE3B, PHLDA1, PKDCC, PMEL, PNMA2, PODXL, PREX2, PRKAA2, PRR36, PRTG, PTPRZ1, RAB13, RARRES2, RASL10B, RASL12, RBP1, RCOR2, REEP2, RFX4, RGS5, SALL1, SALL2, SEMA5B, SERPINE2, SFRP1, SFRP2, SIX3, SLC2A3, SMS, SOX11, SOX21, SP5, SPP1, SPSB4, STMN2, SV2A, SYT6, TAGLN, TAGLN3, TCF7L1, TMEM123, TMEM47, TMSB15A, TMSB4X, TNC, TP53I11, TPM2, TRAF5, TRPC4, TUBA1A, TUBB2A, TUBB2B, TUNAR, UCHL1, USP44, VAT1L, VIM, VRTN, WASF3, WSCD1, ZDHHC2, ZIC2, ZIC3, ZNF423

Column: mmc2.xlsx-E-Published_Naive_Markers-Gene
Genes (53): ALPG, ALPP, CD44, CD9, COL1A1, COL3A1, CRIPTO, DNMT3L, DPPA2, DPPA3, DPPA5, DUSP14, DUSP3, DUSP5, ESRRB, ETV5, FAM151A, FGF4, GDF3, HORMAD1, HYAL4, ID3, IFITM1, IFITM2, IGF2, IL6, IL6R, IL6ST, KHDC1L, KHDC3L, KLF17, KLF2, KLF4, KLF5, LEFTY1, LEFTY2, LYZ, MICA, MICB, NODAL, OLAH, PRDM1, PRDM14, SOX15, TBX3, TEAD4, TFCP2L1, TRIM60, UTF1, WNT3A, WNT5B, ZFP42, ZNF729

Column: mmc4.xlsx-Neural_DEGs-Gene_stable_ID
Caption: which 71% were upregulated, and 29% were downregulated in XY compared with XX NPCs (**Table S3**)  Table S3. Genes differentially expressed by isogenic XX versus XY cells during early neural differentiationGenes differentially expressed in XX versus XY isogenic neural progenitors, as determined by RNA sequencing (adjusted p-value<0.1)
Genes (54): ACADSB, AFG1L, BIVM-ERCC5, CLEC18A, DDX3Y, EIF1AY, EYA3, FLRT2, FRA10AC1, GRAMD4, GRIN2A, GRIN3A, HCN1, HLA-DQB1, HSD17B7, KATNAL1, KDM5D, LETM1, LRAT, MARCHF6, MLXIP, MXRA8, NEIL2, NLGN4Y, PCDH11Y, PGAP1, PLAT, PLS3, PYROXD1, RNF139, RPS4X, RPS4Y1, RYR2, SF3B1, SIPA1L2, SRRM3, SRY, ST8SIA3, TACR1, TBC1D3K, TBL1Y, TFAP2C, TMEM176A, TMEM47, TMSB4Y, TSPOAP1, USP9Y, UTY, ZFY, ZNF239, ZNF280B, ZNF568, ZNF595, ZNF736

Column: mmc4.xlsx-Neural_DEGs-Gene_name
Genes (53): ACADSB, AFG1L, BIVM-ERCC5, CLEC18A, DDX3Y, EIF1AY, EYA3, FLRT2, FRA10AC1, GRAMD4, GRIN2A, GRIN3A, HCN1, HLA-DQB1, HSD17B7, KATNAL1, KDM5D, LETM1, LRAT, MLXIP, MXRA8, NEIL2, NLGN4Y, PCDH11Y, PGAP1, PLAT, PLS3, PYROXD1, RNF139, RPS4X, RPS4Y1, RYR2, SF3B1, SIPA1L2, SRRM3, SRY, ST8SIA3, TACR1, TBC1D3K, TBL1Y, TFAP2C, TMEM176A, TMEM47, TMSB4Y, TSPOAP1, USP9Y, UTY, ZFY, ZNF239, ZNF280B, ZNF568, ZNF595, ZNF736

Column: mmc3.xlsx-A-X_effect-Gene
Caption: of Y, while 46 genes were related to the dose of X (Figure 3B; **Table S2**)  Table S2. The effect of sex chromosomes on gene expressionA-D. List of DEGs affected by X dosage (A), Y presence (B), both (C) or genes with interacting effects (D). E. GSEA for significant effects of X dosage and Y presence on specific gene sets
Genes (43): ACKR3, ALPK3, ARRDC4, BDKRB2, BMPER, CAMK2N1, CD44, CENPF, CLEC11A, COL22A1, CXCL2, CXCL3, CYBRD1, EGR1, EMC10, EMP1, EREG, FER1L6, FJX1, FLT1, GABRA5, GABRB3, GLIS3, GNG11, KCNC3, MT1G, MT1H, NFIC, NNAT, NR2F2, PCDHB5, PLAAT5, PRRG3, SLC22A4, SLFN13, TGFBR2, TM4SF18, TNFRSF10D, TPR, TRIML2, USP9X, ZFP42, ZNF582

Column: mmc3.xlsx-B-Y_effect-Gene
Genes (85): ABLIM3, ADAMTS14, AEBP1, ANPEP, CEMIP, COL12A1, COL1A1, COL1A2, COL3A1, COL5A1, COL6A1, COL6A2, COL6A3, CUZD1, DDX3Y, ECM1, EGFR, EIF1AY, ENG, EPAS1, FAM167A, FBN1, FEZ1, FEZF1, FKBP9, FN1, GPC3, GPR68, HSPB6, HSPB7, IGFBP5, IGFBP6, IL24, IL6, ITGA11, KDM5D, LAMA4, LIF, LTBP1, LTBP2, MMP14, MMP2, MRC2, MT1E, MT1F, MT2A, MVP, MYOCD, NFIX, NID2, NLGN4Y, NNMT, NRG1, NT5E, NUPR1, OSMR, PAMR1, PAPPA, PLAT, POU2F2, PTGS1, RCN3, RGS5, RPS4Y1, RUNX1, S100A4, SERPINE2, SFRP1, SLC16A6, SMPD1, SRPX2, SRY, STC1, SVEP1, TBL1Y, TBX3, TGFBI, THBS1, TIMP1, TM4SF1, TMSB4Y, TNC, TNFRSF11B, USP9Y, UTY

Column: mmc3.xlsx-C-X_Y_effects-Gene
Genes (53): ACVRL1, ADAM12, BGN, C1QTNF1, C3, CCL2, CCL7, CD248, CDKN1A, CSF3, CTSB, CXCL1, CXCL6, CYP26B1, DCN, ERVH48-1, FBLN5, FOXF1, GREM1, IGFBP4, IGFBP7, IL1B, IL1R1, LOX, LOXL4, LPAR1, LPXN, LRRC15, MAP1A, MASP1, MGLL, MICAL2, MMP3, MOXD1, MYH14, NRP1, OAF, PRRX1, PSG5, S100A6, SERPINB2, SLIT3, SQOR, TBX2, TFPI2, TGM2, THBD, TIMP2, TIMP3, TMEM158, TWIST2, WLS, WNT5A

Column: mmc3.xlsx-D-_Interacting_effects-Gene
Genes (114): ABCC3, ACTG2, ADD3, AGPAT3, AHRR, ANGPTL4, AP1S2, APCDD1, APELA, ARHGDIA, ARMH4, BACE2, C1orf21, CCDC92, CDCP1, CERCAM, CKAP2L, COMT, CPXM2, CST3, CXCL5, DACT1, DPP7, EFEMP2, EHD2, EIF4A2, EMP3, FGF8, FKBP3, FOSL1, GAL, GRM4, GSTO1, H6PD, HLA-B, HLTF, HSPH1, HTR1D, IDO1, IER3, IGF2BP3, IL11, IL32, ITGA5, ITGA6, KIF5B, LGALS1, LOXL2, LRP10, LTBP3, LTBR, MMP10, MOB3A, MT-ATP8, MT-CO2, MTSS2, MTX3, NBL1, NIBAN2, NLGN4X, NODAL, PER3, PFDN4, PHC2, PHLDA2, PINK1, PLAUR, PLOD1, PLPPR2, PLS1, PODN, PRR13, PTGS2, PTHLH, QSOX1, RABGAP1L, RGMB, RGS3, RHBDF1, RLF, RRAS, S100A16, SC5D, SCARA3, SELENOM, SELENOP, SESN3, SGO2, SH3BGRL3, SHISA6, SIRPA, SLC25A21, SPOCD1, SPON2, TAFA5, TCF21, THY1, TNS1, TOP2A, TRAF5, TRIM8, TSPAN2, UGP2, USO1, USP44, VASN, WDHD1, WNT3, XYLT1, ZIC3, ZNF558, ZNF649, ZNF677, ZNF736
